Source: Rummagene, which extracts columns of genes from supplementary tables. Genes are given as human symbols even where the study used another organism, and not in the table's order.

Genes (9): EDNRA, PIK3CA, PRKACB, PRKAR1A, PRKAR2B, PTEN, RPS6KB1, VEGFA, WNT16
Column: main.nxml--Symbol
Caption: right tailed Fisher’s test. The top enriched categories of canonical pathways are listed in **Table 3**  Ingenuity Pathway Analysis of has-miR-200c-3p relationships in ovarian cancer pathwaysEDNRAPIK3CAPRKACBPRKAR1APRKAR2BPTENRPS6KB1VEGFAWNT16

Paper: PMC8717717
